Gene lists read by software from the paper's tables and supplementary files (Rummagene). Names were converted to human gene symbols, whatever the organism studied; row order is not kept.

Genes (7): MMP20 MMP9 MMP14 MMP3 MMP7 MMP12 MMP2
Column: fmolb-09-918789.nxml--MMP
Caption: Wnt/βcatenin signaling and suppress the expression of epithelial markers like cytokeratin-18 and zonula occludens-1 (**Table 3**)  MMPs’ effects on EMTMMP-2MMP-3Radisky et al. (2005)Blavier et al. (2010)MMP-7MMP-9Lin et al. (2011)MMP-12Hung et al. (2021)MMP-14Yang et al., 2013Li et al. (2015)MMP-20

Paper: PMC9198274
